Source: Rummagene, which extracts columns of genes from supplementary tables. Genes are given as human symbols even where the study used another organism, and not in the table's order.

Genes (17): ATR, BARD1, BRCA2, CHEK1, CHEK2, DNA2, EXO1, HR, MDC1, NHEJ1, PARP1, PKMYT1, RNF168, RNF8, USP1, WEE1, XRCC4
Column: 13073_2025_Article_1488.nxml-Table_3-Pathway

Paper: PMC12107761
